Paper: PMC5731188
Source: Rummagene, which extracts columns of genes from supplementary tables. Genes are given as human symbols even where the study used another organism, and not in the table's order.

Column: 12864_2017_4320_MOESM5_ESM.xlsx-Full_Gene_List-Gene
Caption: (see “Methods” section). This analysis identified four significantly enriched annotation clusters (see Additional file **5**)  Table S1. All genes used in the functional annotation clusters pathway analysis tool (DAVID), along with the output clusters and associated enrichment scores and enriched annotation classes. (XLSX 41 kb)
Genes (44): ACLY, LALBA, HSF1, KAT2A, SLC30A2, TEKT3, DHX58, RNF214, GPAT4, STAT5B, MTARC1, P2RX4, MGST1, SLC52A2, CCDC116, SH3BP5, SLC50A1, PICALM, GHR, NREP, EED, ABCG2, GHDC, SLC68A1, NPFFR2, IVNS1ABP, RAB1A, KCNJ2, ACTR1A, ZNF385C, JUP, CDRT4, AKAP8L, EXTL1, DGAT1, AKAP8, FKBP10, LRRC8C, NNT, KCNK1, ANKH, KCNH4, PMP22, RAB3IP
